Paper: PMC11825185
Gene lists read by software from the paper's tables and supplementary files (Rummagene). Names were converted to human gene symbols, whatever the organism studied; row order is not kept.

Column: supplementary_materials.pdf-2-Gene_Symbol
Genes (5): BAX, CASP3, ACTB, TNFRSF10B, CASP2
